Paper: PMC6282857 (part 2 of 2)
Gene lists read by software from the paper's tables and supplementary files (Rummagene). Names were converted to human gene symbols, whatever the organism studied; row order is not kept.

Column: GCC-57-653-s002.xlsx-11-Unnamed_3
Genes (309): AGER, AICDA, AIM2, ALOX5, APEX1, ARIH2, ATRAID, B2M, BACH2, BATF, BCL10, BCL11B, BCL6, BLK, BLNK, BMI1, BMX, BTK, C1QBP, CABIN1, CALCOCO2, CARD11, CARD9, CBL, CBLB, CCL2, CCL5, CCR2, CD19, CD274, CD276, CD2AP, CD34, CD38, CD3E, CD4, CD40LG, CD44, CD46, CD79A, CD82, CD8A, CD8B, CDCP1, CDIP1, CEACAM1, CEACAM5, CEBPA, CEBPB, CEBPD, CHUK, CIITA, CISH, CSF2RB, CTLA4, CXCL10, CXCL12, CXCR4, CYLD, DAPP1, DCLRE1C, DHX58, ERC1, FAS, FASLG, FER, FLI1, FOXP3, FYB1, GATA1, GATA2, GATA3, GATA6, GDF15, GFI1B, GIMAP5, GPX1, GRK6, GZMA, GZMB, HAVCR1, HAVCR2, HCK, HCLS1, HMOX1, ICAM2, ICOS, ID3, IDO1, IFI16, IFIH1, IFNA1, IFNG, IKBKB, IKBKE, IKBKG, IKZF1, IKZF3, IL10, IL1B, IL1RN, IL2, IL2RA, IL2RB, IL3, IL4, IL6ST, INPP5D, INPPL1, IRAK1, IRAK2, IRAK3, IRAK4, IRF1, IRF2, IRF3, IRF4, IRF5, IRF6, IRF7, IRF8, ITCH, ITK, JAK1, JAK2, JAK3, JUNB, KIT, KITLG, LAG3, LAT, LAT2, LCK, LCP1, LCP2, LGALS1, LGALS3, LITAF, LSP1, LYN, MALT1, MAP3K14, MAP3K7, MAP4K1, MAVS, MECOM, MME, MNDA, MPL, MPO, MRTFA, MYB, MYD88, NCAM1, NCF1, NCF2, NCF4, NCK1, NDRG1, NFATC1, NFATC2, NFATC3, NFATC4, NFIL3, NFKB1, NFKB2, NFKBIA, NFKBIB, NFKBIE, NFKBIZ, NLRP1, NLRX1, NOD1, NQO1, NR1D1, NR4A1, NT5E, OAS1, OTUD5, OTUD7B, OTULIN, PAWR, PAX5, PBX1, PDCD1, PDCD1LG2, PDLIM2, PECAM1, PELI1, PIAS1, PIAS3, PIAS4, PIM1, PIM2, PIM3, PIR, PLCG2, PPIA, PPP3CA, PPP3CB, PPP3CC, PRDM1, PRKCQ, PRLR, PSIP1, PSMB8, PTGS1, PTGS2, PTK2B, PTPN2, PTPN22, PTPN6, PTPRC, PVR, RABGEF1, RAG1, REL, RELA, RELB, RIGI, RIPK1, RIPK2, RIPK3, RIPK4, RSAD2, RUNX1, RUNX1T1, SARM1, SH2D1A, SH3KBP1, SHARPIN, SIRPA, SIVA1, SOCS1, SOCS2, SOCS3, SPI1, SPIB, STAM2, STAT1, STAT2, STAT3, STAT4, STAT5A, STAT5B, STAT6, STK17B, SWAP70, SYK, TAB1, TAB2, TAB3, TAL1, TANK, TAP1, TAP2, TAX1BP1, TBK1, TBKBP1, TBX21, TCF12, TCF3, TEC, THEMIS, TICAM1, TLR1, TLR2, TLR3, TLR6, TLR7, TLR8, TLR9, TNF, TNFAIP3, TNFRSF10B, TNFRSF10D, TNFRSF11A, TNFRSF12A, TNFRSF1A, TNFRSF1B, TNFRSF25, TNFRSF4, TNFSF11, TNFSF12, TNFSF13B, TNFSF15, TNFSF4, TNIP1, TOLLIP, TPT1, TRAF1, TRAF2, TRAF3, TRAF5, TRAF6, TRIB2, TRIM25, TXN, TYK2, TYROBP, UBE2N, USP15, VCAM1, VSIR, VTCN1, XRCC5, ZAP70, ZBTB16, ZBTB7B

Column: GCC-57-653-s002.xlsx-11-Unnamed_4
Genes (254): AKT1, AKT2, AKT3, ARRB1, ARRB2, ATF2, ATF4, BDNF, BRAF, CACNA1A, CACNA1B, CACNA1C, CACNA1D, CACNA1E, CACNA1F, CACNA1G, CACNA1H, CACNA1I, CACNA1S, CACNA2D1, CACNA2D2, CACNA2D3, CACNA2D4, CACNB1, CACNB2, CACNB3, CACNB4, CACNG1, CACNG2, CACNG3, CACNG4, CACNG5, CACNG6, CACNG7, CACNG8, CASP3, CD14, CDC25B, CDC42, CHUK, CRK, CRKL, DAXX, DDIT3, DUSP1, DUSP10, DUSP16, DUSP2, DUSP3, DUSP4, DUSP5, DUSP6, DUSP7, DUSP8, DUSP9, ECSIT, EGF, EGFR, ELK1, ELK4, FAS, FASLG, FGF1, FGF10, FGF11, FGF12, FGF13, FGF14, FGF16, FGF17, FGF18, FGF19, FGF2, FGF20, FGF21, FGF22, FGF23, FGF3, FGF4, FGF5, FGF6, FGF7, FGF8, FGF9, FGFR1, FGFR2, FGFR3, FGFR4, FLNA, FLNB, FLNC, FOS, GADD45A, GADD45B, GADD45G, GNA12, GNG12, GRB2, HRAS, HSPA1A, HSPA1B, HSPA1L, HSPA2, HSPA6, HSPA8, HSPB1, IKBKB, IKBKG, IL1A, IL1B, IL1R1, IL1R2, JMJD7-PLA2G4B, JUN, JUND, KRAS, LAMTOR3, MAP2K1, MAP2K2, MAP2K3, MAP2K4, MAP2K5, MAP2K6, MAP2K7, MAP3K1, MAP3K11, MAP3K12, MAP3K13, MAP3K14, MAP3K2, MAP3K20, MAP3K3, MAP3K4, MAP3K5, MAP3K6, MAP3K7, MAP3K8, MAP4K1, MAP4K2, MAP4K3, MAP4K4, MAPK1, MAPK10, MAPK11, MAPK12, MAPK13, MAPK14, MAPK3, MAPK7, MAPK8, MAPK8IP1, MAPK8IP2, MAPK8IP3, MAPK9, MAPKAPK2, MAPKAPK3, MAPKAPK5, MAPT, MAX, MECOM, MEF2C, MKNK1, MKNK2, MOS, MRAS, MYC, NF1, NFATC1, NFATC3, NFKB1, NFKB2, NGF, NLK, NR4A1, NRAS, NTF3, NTF4, NTRK1, NTRK2, PAK1, PAK2, PDGFA, PDGFB, PDGFRA, PDGFRB, PLA2G4A, PLA2G4B, PLA2G4C, PLA2G4D, PLA2G4E, PLA2G4F, PPM1A, PPM1B, PPP3CA, PPP3CB, PPP3CC, PPP3R1, PPP3R2, PPP5C, PRKACA, PRKACB, PRKACG, PRKCA, PRKCB, PRKCG, PTPN5, PTPN7, PTPRR, RAC1, RAC2, RAC3, RAF1, RAP1A, RAP1B, RAPGEF2, RASA1, RASA2, RASGRF1, RASGRF2, RASGRP1, RASGRP2, RASGRP3, RASGRP4, RELA, RELB, RPS6KA1, RPS6KA2, RPS6KA3, RPS6KA4, RPS6KA5, RPS6KA6, RRAS, RRAS2, SOS1, SOS2, SRF, STK3, STK4, STMN1, TAB1, TAB2, TAOK1, TAOK2, TAOK3, TGFB1, TGFB2, TGFB3, TGFBR1, TGFBR2, TNF, TNFRSF1A, TP53, TRAF2, TRAF6

Column: GCC-57-653-s002.xlsx-11-Unnamed_5
Genes (158): AKT1, AKT2, AKT3, AOX1, BCL2, BCL2L1, CCND1, CCND2, CCND3, CDKN1A, CISH, CNTF, CNTFR, CREBBP, CRLF2, CSF2, CSF2RA, CSF2RB, CSF3, CSF3R, CSH1, CSH2, CTF1, EP300, EPO, EPOR, FHL1, GFAP, GH1, GH2, GHR, GRB2, HRAS, IFNA1, IFNA10, IFNA13, IFNA14, IFNA16, IFNA17, IFNA2, IFNA21, IFNA4, IFNA5, IFNA6, IFNA7, IFNA8, IFNAR1, IFNAR2, IFNB1, IFNE, IFNG, IFNGR1, IFNGR2, IFNK, IFNL1, IFNL2, IFNL3, IFNLR1, IFNW1, IL10, IL10RA, IL10RB, IL11, IL11RA, IL12A, IL12B, IL12RB1, IL12RB2, IL13, IL13RA1, IL13RA2, IL15, IL15RA, IL17D, IL19, IL2, IL20, IL20RA, IL20RB, IL21, IL21R, IL22, IL22RA1, IL22RA2, IL23A, IL23R, IL24, IL27RA, IL2RA, IL2RB, IL2RG, IL3, IL3RA, IL4, IL4R, IL5, IL5RA, IL6, IL6R, IL6ST, IL7, IL7R, IL9, IL9R, IRF9, JAK1, JAK2, JAK3, LEP, LEPR, LIF, LIFR, MCL1, MPL, MTOR, MYC, OSM, OSMR, PIAS1, PIAS2, PIAS3, PIAS4, PIK3CA, PIK3CB, PIK3CD, PIK3CG, PIK3R1, PIK3R2, PIK3R3, PIK3R5, PIM1, PRL, PRLR, PTPN11, PTPN2, PTPN6, RAF1, SOCS1, SOCS2, SOCS3, SOCS4, SOCS5, SOCS6, SOCS7, SOS1, SOS2, STAM, STAM2, STAT1, STAT2, STAT3, STAT4, STAT5A, STAT5B, STAT6, THPO, TSLP, TYK2

Column: GCC-57-653-s002.xlsx-11-Unnamed_6
Genes (270): ACTB, ACTL6A, ACTL6B, AEBP2, ARID1A, ARID1B, ARID2, ARID4A, ARID4B, ARID5B, ASH1L, ASH2L, ATF2, ATF7IP, ATXN7, ATXN7L3, BRD1, BRD8, BRMS1, BRPF1, BRPF3, BRWD1, CARM1, CCND1, CDK4, CHD3, CHD4, CLOCK, COPRS, CREBBP, DMAP1, DNMT3A, DOT1L, DPY30, DR1, EED, EHMT1, EHMT2, ELP1, ELP2, ELP3, ELP4, ELP5, ELP6, ENY2, EP300, EP400, EPC1, EZH2, GATAD2A, GATAD2B, GPS2, H2AB1, H2AC1, H2AC11, H2AC12, H2AC13, H2AC14, H2AC15, H2AC16, H2AC17, H2AC18, H2AC19, H2AC20, H2AC21, H2AC25, H2AC4, H2AC6, H2AC7, H2AC8, H2AJ, H2AX, H2AZ1, H2AZ2, H2BC1, H2BC11, H2BC12, H2BC13, H2BC14, H2BC15, H2BC17, H2BC18, H2BC21, H2BC26, H2BC3, H2BC5, H2BC9, H3C1, H3C10, H3C11, H3C12, H3C13, H3C14, H3C15, H3C2, H3C3, H3C4, H3C6, H3C7, H3C8, H4C1, H4C11, H4C12, H4C13, H4C14, H4C15, H4C16, H4C2, H4C3, H4C4, H4C5, H4C6, H4C8, H4C9, HAT1, HCFC1, HDAC1, HDAC10, HDAC2, HDAC3, HDAC8, HMG20B, ING3, ING4, ING5, JADE1, JADE2, JADE3, JAK2, JMJD6, KANSL1, KANSL2, KANSL3, KAT14, KAT2A, KAT2B, KAT5, KAT6A, KAT6B, KAT7, KAT8, KDM1A, KDM1B, KDM2A, KDM2B, KDM3A, KDM3B, KDM4A, KDM4B, KDM4C, KDM4D, KDM5A, KDM5B, KDM5C, KDM5D, KDM6A, KDM6B, KDM7A, KDM8, KMT2A, KMT2B, KMT2C, KMT2D, KMT2E, KMT5A, KMT5B, KMT5C, MBD3, MBIP, MCRS1, MEAF6, MECOM, MORF4L1, MORF4L2, MRGBP, MSL1, MSL2, MSL3, MTA1, MTA2, MTA3, NCOA1, NCOA2, NCOR1, NCOR2, NFKB1, NFKB2, NSD1, NSD2, NSD3, OGT, PADI1, PADI2, PADI3, PADI4, PADI6, PAX3, PBRM1, PHF2, PHF20, PHF21A, PHF8, PRDM16, PRDM9, PRMT1, PRMT3, PRMT5, PRMT6, PRMT7, RBBP4, RBBP5, RBBP7, RCOR1, RELA, REST, RIOX2, RPS2, RUVBL1, RUVBL2, SAP130, SAP18, SAP30, SAP30L, SETD1A, SETD1B, SETD2, SETD3, SETD6, SETD7, SETDB1, SETDB2, SGF29, SMARCA2, SMARCA4, SMARCB1, SMARCC1, SMARCC2, SMARCD1, SMARCD2, SMARCD3, SMARCE1, SMYD2, SMYD3, SUDS3, SUPT20H, SUPT3H, SUPT7L, SUV39H1, SUV39H2, SUZ12, TADA1, TADA2A, TADA2B, TADA3, TAF10, TAF12, TAF5L, TAF6L, TAF9, TBL1X, TBL1XR1, TRRAP, USP22, UTY, VPS72, WDR5, WDR77, YEATS2, YEATS4, ZZZ3

Column: GCC-57-653-s002.xlsx-11-Unnamed_7
Genes (124): ABL1, ANAPC1, ANAPC10, ANAPC11, ANAPC13, ANAPC2, ANAPC4, ANAPC5, ANAPC7, ATM, ATR, BUB1, BUB1B, BUB3, CCNA1, CCNA2, CCNB1, CCNB2, CCNB3, CCND1, CCND2, CCND3, CCNE1, CCNE2, CCNH, CDC14A, CDC14B, CDC16, CDC20, CDC23, CDC25A, CDC25B, CDC25C, CDC26, CDC27, CDC45, CDC6, CDC7, CDK1, CDK2, CDK4, CDK6, CDK7, CDKN1A, CDKN1B, CDKN1C, CDKN2A, CDKN2B, CDKN2C, CDKN2D, CHEK1, CHEK2, CREBBP, CUL1, DBF4, E2F1, E2F2, E2F3, E2F4, E2F5, EP300, ESPL1, FZR1, GADD45A, GADD45B, GADD45G, GSK3B, HDAC1, HDAC2, MAD1L1, MAD2L1, MAD2L2, MCM2, MCM3, MCM4, MCM5, MCM6, MCM7, MDM2, MYC, ORC1, ORC2, ORC3, ORC4, ORC5, ORC6, PCNA, PKMYT1, PLK1, PRKDC, PTTG1, PTTG2, RAD21, RB1, RBL1, RBL2, RBX1, SFN, SKP1, SKP2, SMAD2, SMAD3, SMAD4, SMC1A, SMC1B, SMC3, STAG1, STAG2, TFDP1, TFDP2, TGFB1, TGFB2, TGFB3, TP53, TTK, WEE1, WEE2, YWHAB, YWHAE, YWHAG, YWHAH, YWHAQ, YWHAZ, ZBTB17

Column: GCC-57-653-s002.xlsx-11-Unnamed_8
Genes (396): ABL1, ADCY1, ADCY2, ADCY3, ADCY4, ADCY5, ADCY6, ADCY7, ADCY8, ADCY9, AGTR1, AKT1, AKT2, AKT3, APC, APC2, APPL1, AR, ARAF, ARHGEF1, ARHGEF11, ARHGEF12, ARNT, ARNT2, AXIN1, AXIN2, BAD, BAX, BCL2, BCL2L1, BCR, BDKRB1, BDKRB2, BID, BIRC2, BIRC3, BIRC5, BIRC7, BMP2, BMP4, BRAF, BRCA2, CASP3, CASP8, CASP9, CBL, CBLB, CBLC, CCDC6, CCNA1, CCND1, CCNE1, CCNE2, CDC42, CDH1, CDK2, CDK4, CDK6, CDKN1A, CDKN1B, CDKN2A, CDKN2B, CEBPA, CHUK, CKS1B, CKS2, COL4A1, COL4A2, COL4A3, COL4A4, COL4A5, COL4A6, CREBBP, CRK, CRKL, CSF1R, CSF2RA, CSF3R, CTBP1, CTBP2, CTNNA1, CTNNA2, CTNNA3, CTNNB1, CUL2, CXCL12, CXCL8, CXCR4, CYCS, DAPK1, DAPK2, DAPK3, DCC, DVL1, DVL2, DVL3, E2F1, E2F2, E2F3, EDNRA, EDNRB, EGF, EGFR, EGLN1, EGLN2, EGLN3, ELOB, ELOC, EP300, EPAS1, ERBB2, ETS1, F2R, F2RL3, FADD, FAS, FASLG, FGF1, FGF10, FGF11, FGF12, FGF13, FGF14, FGF16, FGF17, FGF18, FGF19, FGF2, FGF20, FGF21, FGF22, FGF23, FGF3, FGF4, FGF5, FGF6, FGF7, FGF8, FGF9, FGFR1, FGFR2, FGFR3, FH, FLT3, FLT3LG, FN1, FOS, FOXO1, FZD1, FZD10, FZD2, FZD3, FZD4, FZD5, FZD6, FZD7, FZD8, FZD9, GLI1, GLI2, GLI3, GNA11, GNA12, GNA13, GNAI1, GNAI2, GNAI3, GNAQ, GNAS, GNB1, GNB2, GNB3, GNB4, GNB5, GNG10, GNG11, GNG12, GNG13, GNG2, GNG3, GNG4, GNG5, GNG7, GNG8, GNGT1, GNGT2, GRB2, GSK3B, GSTP1, HDAC1, HDAC2, HGF, HHIP, HIF1A, HRAS, HSP90AA1, HSP90AB1, HSP90B1, IGF1, IGF1R, IKBKB, IKBKG, IL6, ITGA2, ITGA2B, ITGA3, ITGA6, ITGAV, ITGB1, JAK1, JUN, JUP, KIT, KITLG, KLK3, KRAS, LAMA1, LAMA2, LAMA3, LAMA4, LAMA5, LAMB1, LAMB2, LAMB3, LAMB4, LAMC1, LAMC2, LAMC3, LEF1, LPAR1, LPAR2, LPAR3, LPAR4, LPAR5, LPAR6, MAP2K1, MAP2K2, MAPK1, MAPK10, MAPK3, MAPK8, MAPK9, MAX, MDM2, MECOM, MET, MITF, MLH1, MMP1, MMP2, MMP9, MSH2, MSH3, MSH6, MTOR, MYC, NCOA4, NFKB1, NFKB2, NFKBIA, NKX3-1, NOS2, NRAS, NTRK1, PAX8, PDGFA, PDGFB, PDGFRA, PDGFRB, PGF, PIAS2, PIK3CA, PIK3CB, PIK3CD, PIK3CG, PIK3R1, PIK3R2, PIK3R3, PIK3R5, PLCB1, PLCB2, PLCB3, PLCB4, PLCG1, PLCG2, PLD1, PLEKHG5, PML, PPARD, PPARG, PRKACA, PRKACB, PRKACG, PRKCA, PRKCB, PRKCG, PTCH1, PTCH2, PTEN, PTGER1, PTGER2, PTGER3, PTGER4, PTGS2, PTK2, RAC1, RAC2, RAC3, RAD51, RAF1, RALA, RALB, RALBP1, RALGDS, RARA, RARB, RASGRP1, RASGRP2, RASGRP3, RASGRP4, RASSF1, RASSF5, RB1, RBX1, RELA, RET, RHOA, ROCK1, ROCK2, RUNX1, RUNX1T1, RXRA, RXRB, RXRG, SHH, SKP2, SLC2A1, SMAD2, SMAD3, SMAD4, SMO, SOS1, SOS2, SPI1, STAT1, STAT3, STAT5A, STAT5B, STK36, STK4, SUFU, TCF7, TCF7L1, TCF7L2, TFG, TGFA, TGFB1, TGFB2, TGFB3, TGFBR1, TGFBR2, TP53, TPM3, TPR, TRAF1, TRAF2, TRAF3, TRAF4, TRAF5, TRAF6, VEGFA, VEGFB, VEGFC, VEGFD, VHL, WNT1, WNT10A, WNT10B, WNT11, WNT16, WNT2, WNT2B, WNT3, WNT3A, WNT4, WNT5A, WNT5B, WNT6, WNT7A, WNT7B, WNT8A, WNT8B, WNT9A, WNT9B, XIAP, ZBTB16

Column: GCC-57-653-s002.xlsx-11-Unnamed_9
Genes (54): ARHGEF3, ARID1A, ATM, BCOR, BRAF, CARD11, CARMIL2, CCR4, CD28, CD58, CDKN2A, CREBBP, CSNK1A1, CTCF, DNMT3A, FAS, IRF4, JAK1, JAK3, KDM6A, KMT2C, KMT2D, KRAS, LATS1, MAP2K1, MAPK1, NCOR1, NF1, NFKB2, NRAS, PDCD1, PIK3R1, PLCG1, POT1, PRKCB, PRKCQ, PRKG1, PTPRN2, RARA, RFXAP, RHOA, SETDB2, SMARCB1, STAT3, STAT5B, TET2, TNFAIP3, TNFRSF1B, TP53, TRRAP, U2AF1, VAV1, ZEB1, ZNF365

Column: GCC-57-653-s002.xlsx-12-Supplementary_Table_12_SNVs_predicted_as_deleterious_by_PolyPhen-2_SIFT; GCC-57-653-s002.xlsx-12-Unnamed_1
Genes (50): BLK, BRAF, C1QBP, CACNA1F, CACNA2D1, CACNA2D2, CACNB1, CBFA2T3, CCNE2, CDC7, CDK7, CHD1, CHEK2, CISH, CREB3L2, CXCL10, EPHA2, FGFR4, FLNB, GZMA, HSPA6, IRF4, ITGA5, ITPR3, JAK3, JUNB, KMT2C, KRAS, LAMB4, MAPK1, MAPK8IP3, MITF, MTA2, MYC, MYD88, NFATC2, PKN1, PKN3, PPARD, PPP2R1B, PPP2R3A, PRLR, PTK2B, RASGRP4, RPTOR, STAT3, STAT4, TCF3, TLR2, WDR77

Column: GCC-57-653-s002.xlsx-13-Supplementary_Table_13_Differentially_expressed_genes_FDR_0_01_in_MF_when_compared_to_CD4_T_cells
Genes (692): A2M, ABHD17C, ABI3BP, ACIN1, ACOT7, ACTB, ACTG1, ACVRL1, ADAMTS1, ADAMTS2, ADAMTS9, ADAP2, ADCY6, ADD3, ADGRA2, ADPRM, AFAP1L1, AGPAT2, ALDH1L2, AMOTL1, AMOTL2, ANGPT2, ANGPTL2, ANKRD50, AOPEP, AQP1, ARGLU1, ARHGAP23, ARHGEF10L, ARHGEF17, ARHGEF40, ARID4A, ARIH2, ARPIN, ASAP2, ASF1B, ATF4, ATG7, ATP6V1A, ATP8B1, AURKA, AURKB, B4GALT2, BACE2, BAHCC1, BCAR1, BCL2L1, BCL6B, BEX2, BEX4, BGN, BIRC5, BMAL2, BMP1, BMP2K, BOC, BRCA1, BRD7, BTF3, BUB1, C19orf53, C1R, C1S, C6orf136, C9orf78, CALCRL, CALD1, CAMLG, CAPN7, CAPS, CASKIN2, CAVIN1, CCDC174, CCDC66, CCDC80, CCDC93, CCNB1, CCNB2, CCND1, CCNF, CCNL2, CD14, CD151, CD248, CD7, CD81, CD93, CDC20, CDC25A, CDC42BPA, CDC42SE1, CDC45, CDC6, CDCA2, CDCA3, CDCA5, CDCA8, CDH5, CDK11A, CDK18, CDK2AP1, CDKN1B, CENATAC, CENPF, CENPM, CENPO, CENPT, CENPW, CFAP36, CHCHD7, CHST2, CHST3, CIRBP, CIT, CKAP2L, CLEC11A, CLIC2, CLK4, CLSPN, CMTM4, CNST, COL12A1, COL15A1, COL16A1, COL1A1, COL4A2, COL4A3, COL4A4, COL5A1, COL5A2, COL6A1, COL6A2, COL6A3, COMMD6, CORO1C, COXFA4L2, CPSF7, CREBRF, CRISPLD2, CSAD, CST3, CTC1, CTDSPL, CTSB, CTSC, CTTN, CWC25, CYBRD1, CYLD, CYP26B1, CYTH1, DAB2, DCAF5, DDIAS, DDR2, DDX24, DDX27, DDX51, DENND2B, DEPDC1, DEPP1, DGKE, DLC1, DMAP1, DMXL2, DNAJC27, DOCK1, DOCK4, DPYSL3, DSCC1, DTL, DYNC2I2, E2F1, E2F8, EBF1, ECT2, EEF1B2, EEF1G, EFNB2, EHD2, EIF3H, EIF4A2, EIF4B, EMILIN1, EMILIN2, EPAS1, EPC1, EPOP, ERO1B, ERP29, EVA1B, EVC, EVI5, EXO1, FAM111B, FAM193B, FAM20C, FAM76A, FAT1, FAU, FBLIM1, FBLN2, FBN1, FBXL18, FGD2, FGD4, FGD5, FILIP1L, FKBP10, FKBP1A, FKBP9, FN1, FNBP4, FOXJ2, FOXP1, FSCN1, FUCA1, FXYD5, FYRD1, FZD5, GAS1, GAS7, GASK1B, GCC2, GGT5, GINS1, GJC1, GJD3, GLI3, GLIS2, GNB2, GNB4, GOLGA8A, GOLGA8B, GPR153, GPR161, GPR34, GPRIN1, GPS2, GPSM2, GRIPAP1, GRN, GSN, GTSE1, GUCY1B1, H1-2, H1-3, H1-4, H2AC20, H2AC6, H2AC8, H2AX, H2BC11, H2BC12, H2BC15, H2BC17, H2BC18, H2BC26, H2BC5, H2BC9, H3C1, H3C10, H3C13, H3C4, H4C16, H4C5, H4C8, H4C9, HECW2, HJURP, HMOX1, HNRNPA1, HNRNPA1L2, HNRNPD, HNRNPDL, HNRNPH1, HNRNPH3, HNRNPK, HSPG2, HYAL2, IFITM3, IGDCC4, IK, IKZF5, INSR, INSYN2B, IRAG1, ITGA9, ITGB5, ITIH4, ITPRIPL2, ITSN1, JAG1, JAM2, JCAD, KANK2, KAT6A, KAZN, KCNMA1, KDM2A, KIF11, KIF14, KIF18B, KIF20A, KIF23, KIF24, KIF2C, KIF4A, KIFC1, KIRREL1, KIZ, KLC4, L3MBTL3, LAMA2, LAMB1, LAMB2, LARGE1, LENG9, LEPROTL1, LHFPL2, LHFPL6, LMBR1L, LOC389831, LOC728392, LOXL2, LOXL3, LPAR5, LRFN4, LRP1, LRP3, LRRC37B, LRRC4, LRRK1, LTBP1, LTBR, LY6G5B, MAP1B, MAP3K20, MAP3K6, MARCKS, MASP2, MAX, MBTPS1, MCM10, MCM4, MCTP1, MECOM, MECP2, MEF2C, MELK, MERTK, METRN, MIA3, MKI67, MLLT3, MMP14, MMRN2, MOB3B, MORN3, MPHOSPH10, MPHOSPH8, MRAS, MRC2, MRPL12, MSL1, MTCH2, MTCL2, MTRFR, MUSTN1, MXRA5, MYBL2, MYL9, MYLK, MYO1B, MYOF, NAA16, NACA, NACA2, NACC1, NAP1L1, NAP1L2, NAV1, NCAPG, NDST1, NDUFAF7, NECTIN2, NES, NEURL1B, NFATC4, NID1, NKTR, NLRP1, NME1, NOL8, NOP53, NOP58, NOTCH3, NPHP3, NPIPB3, NPIPB5, NRF1, NRN1, NRP1, NRP2, NSA2, NSRP1, NXF1, OBSL1, ODF2L, OLFML2B, ORMDL1, OTUD3, OXA1L, P2RY6, P4HA2, PABPC1, PABPC3, PAF1, PALLD, PAPPA, PAQR4, PARP6, PARVA, PAXBP1, PBX1, PCDH17, PCDHGA12, PCF11, PCMTD2, PCNP, PCOLCE, PDCD4, PDGFRB, PDLIM4, PDLIM7, PEAK1, PET100, PFDN5, PHF1, PHF10, PHF12, PHF2, PHLDA3, PIF1, PIK3R3, PKMYT1, PLAU, PLBD2, PLK1, PLOD1, PLPP1, PLS3, PLTP, PLVAP, PLXNB2, PMP22, PNISR, PNN, PNPO, POC1A, PODXL, POLQ, POLR1D, POTEE, PPIG, PPWD1, PRPF38B, PRPF39, PRR11, PTGFRN, PTPN14, PYGM, R3HDM2, RAB13, RAB31, RAB3IL1, RAD54L, RAI14, RAPH1, RASA3, RASGRP2, RASSF3, RBFOX2, RBIS, RBM22, RBM25, RBM26, RBM5, RBMX2, RCC2, RCOR3, RECQL4, RGL1, RGL4, RGS5, RHOH, RNF113A, ROBO1, ROBO4, RPL11, RPL12, RPL14, RPL22, RPL23A, RPL24, RPL26, RPL27, RPL27A, RPL3, RPL30, RPL31, RPL32, RPL34, RPL35A, RPL36, RPL36AL, RPL37, RPL37A, RPL38, RPL4, RPL7, RPLP1, RPS12, RPS15A, RPS18, RPS20, RPS23, RPS24, RPS25, RPS27, RPS27A, RPS29, RPS3A, RPS6, RSRC2, RXRA, S1PR1, SAFB2, SAPCD2, SARAF, SART1, SAT2, SCARB1, SCARF1, SDC2, SDC3, SECISBP2, SELENOP, SEMA4A, SERF2, SERPINF1, SERPINH1, SF3B1, SFSWAP, SGMS2, SGSM2, SH3PXD2B, SHANK3, SHE, SKA1, SLAMF8, SLC16A14, SLC1A5, SLC29A1, SLC35A3, SLC36A1, SLCO2B1, SLTM, SMOC2, SMTN, SNRNP48, SNW1, SNX33, SNX8, SP2, SPARC, SPRED1, SPRED2, SRP14, SRRM1, SRRM2, SRSF5, SRSF7, SRSF8, SSB, STAB1, STAT4, STAT5B, STK38, SULF2, SUPT5H, SVIP, SYDE1, SYF2, SYNPO, SYNPO2, TAF1D, TBC1D8, TBC1D9, TBX1, TENM4, TGFBI, THBD, THBS2, THNSL2, THY1, TICRR, TIMP1, TIMP2, TINAGL1, TK1, TLE5, TLN2, TMEM176B, TMEM238, TMEM50B, TNC, TNFRSF21, TNNT3, TNS1, TOMM7, TOP2A, TOP3B, TP53I3, TPRKB, TPT1, TPX2, TRIM39, TRIM47, TRIM52, TRIP13, TRMU, TRPM2, TSC1, TSHZ3, TSKU, TSPAN13, TSPAN9, TSPYL2, TSR2, TSSK3, TST, TTC7B, TTK, TTYH3, TUBA1B, TUBB, TUBB6, TUBE1, UACA, UBA52, UBE2C, UBXN1, UFM1, UNC5B, UQCRB, VAMP2, VAV2, VCAM1, VCAN, VCPKMT, VSTM4, VWA1, VWF, WASHC2C, WBP11, WDFY3, WDHD1, WDR41, WTIP, WWC1, WWTR1, XPA, YAP1, YJU2B, YTHDC1, YWHAG, ZBTB24, ZBTB8A, ZCCHC8, ZFHX3, ZMAT3, ZMYM6, ZNF211, ZNF23, ZNF384, ZNF430, ZNF44, ZNF460, ZNF467, ZNF703, ZRSR2

Column: GCC-57-653-s002.xlsx-14-Supplementary_Table_14_Differentially_expressed_genes_implicated_in_cancer_NCG_5_0
Genes (47): ACTB, ADAMTS9, ATG7, BRCA1, CCNB2, CCND1, COL1A1, COL4A2, COL5A1, DLC1, DOCK4, EBF1, FAM111B, FAT1, GAS7, GLI3, H1-2, H1-3, H1-4, H2AC6, H2BC17, H2BC5, H3C4, H4C8, H4C9, IRAG1, JAG1, LAMA2, LHFPL6, MECOM, MEF2C, MKI67, MYO1B, NOTCH3, PBX1, PCDH17, PDGFRB, PTPN14, RECQL4, RXRA, TNC, TSHZ3, TTK, VWF, WDFY3, WWTR1, ZFHX3

Column: GCC-57-653-s002.xlsx-14-Unnamed_1
Genes (30): BRD7, CDKN1B, CHCHD7, CYLD, EIF4A2, EPC1, FOXP1, GPS2, HNRNPK, KAT6A, KDM2A, MAX, MLLT3, NACA, NLRP1, NXF1, OXA1L, PABPC1, PNN, RHOH, RPL22, RPS27, SF3B1, SSB, STAT4, STAT5B, TSC1, XPA, ZNF384, ZRSR2
